Paper: PMC6226202
Gene lists read by software from the paper's tables and supplementary files (Rummagene). Names were converted to human gene symbols, whatever the organism studied; row order is not kept.

Column: pone.0207311.s001.docx-1-D
Caption: blood activation by separate endotoxin or allergen did not correlate with each other (PCC<0.3, **S1 Table**)  Effects of LPS and allergen on secretion of cytokines and sMD-2 by blood cells.Blood cells treated with endotoxin (LPS E.coli), allergen (DP-e) or their combination. TNF-α (A), IL-8 (B), IL-1Ra (C) and sMD-2 (D) were measured from supernatants. The cytokines expression was evaluated using ELISA. These results are represented in Figs 1–3.(DOCX)  Click here for additional data file
Genes (5): ACKR2, DIO2, DIO3, MAB21L3, UBA7
